Paper: PMC3855852
Gene lists read by software from the paper's tables and supplementary files (Rummagene). Names were converted to human gene symbols, whatever the organism studied; row order is not kept.

Column: v1.xml-Table_3-Targets
Genes (20): BCL2, CDK6, CREB1, DICER1, EPB41L3, ETS2, EZH2, HOXD10, IGF1R, ING1, MAPRE1, MYH9, NDST1, OLFM4, PTP4A3, RAB40C, RECK, ROCK1, SOX2, SPHK1
